Paper: PMC8344160
Gene lists read by software from the paper's tables and supplementary files (Rummagene). Names were converted to human gene symbols, whatever the organism studied; row order is not kept.

Column: 13287_2021_Article_2512.nxml--Gene
Caption: After **2**  Primers for RT-PCRGAPDHPDGFRBCOL1A1VEGFHGFbFGF
Genes (5): HGF, GAPDH, PDGFRB, COL1A1, VEGFA
